Source: Rummagene, which extracts columns of genes from supplementary tables. Genes are given as human symbols even where the study used another organism, and not in the table's order.

Genes (50): PHKB, ADD2, TRIM65, VPS13D, NCOA2, EPHB1, RPS27A, ZBTB18, LYSMD2, RIC8A, LARP1, EIF4EBP2, MAP1B, RUSC2, NUCLEOLIN, MAPK1, STK11IP, GBF1, ARHGEF6, SNW1, FRYL, APPL2, MASTL, WASHC2C, TMSB4X, MAP2, KSR2, TPPP2, SPTB, EIF4EBP1, KDM3B, AGAP2, UBTF, FRMPD3, GNG3, RAP1GAP, STXBP5L, ANKHD1, VPS50, MAPK3, HCN4, BASP1, RIMS2, H3-3A, CAST, RIMS3, HTT, RRN3, ACACA, PURB
Column: Table1.xlsx-Suppl_Table3-Unnamed_2

Genes (152): GATD3, EML4, GAPVD1, CDC37, YBX1, PHKB, NBEAL1, SNW1, SF1, GAPDH, BHMT, ALDOB, CAST, LRBA, EIF4EBP3, ATXN2, NDRG4, ASAP3, DENND1B, CTNND1, NUP155, EEF1B2, UTRN, AHNAK, ACAA1, BCAS3, EIF4EBP1, TRAPPC12, PRDX6, BYSL, C2CD5, ACACA, CAMKK2, TPT1, GPS1, CAP1, HNF1A, NUP133, PRDX1, AKAP13, UBAP2L, MYCBP2, DDX46, ARFGAP3, CFL1, EIF4EBP2, OSBP, LPP, SEC61B, HECTD1, CHMP3, NCBP3, TPM2, ATP2B4, LMNA, DHDH, RPL18, SNTB1, STAT5A, TUBB, PALM3, GART, SLC25A46, MIA3, ZC3HC1, ASPSCR1, DBN1, FOXO1, LARP1, SAFB, HERC1, BCL2L13, NOC2L, SORBS1, THUMPD3, GATA6, TPM3, SCRIB, WDTC1, COBL, LRRK2, WASHC2C, ZFP36L2, CFL2, MPHOSPH10, PPAN, VPS13D, EPB41L2, UBTF, HNF4A, FAM120C, IGF2R, PHKA2, BCKDHA, IQGAP1, NPLOC4, PFKFB1, PGM1, YAP1, LLGL2, APPL1, NSFL1C, PACSIN3, DKC1, ME1, PRKRA, PLEKHA6, CAD, TFR2, RPS6KA4, PGM3, RPS3, PRKAA1, NELFE, EIF3G, ZC3H6, ATP2B2, PATL1, NACA, HDAC6, CDK11B, TRRAP, ABR, HUWE1, PUM1, CARMIL2, CHMP2B, NFATC2IP, AKT1S1, NDRG2, YWHAH, MAPK3, FUBP3, PACSIN2, PKLR, DENND4C, AHCTF1, WWTR1, MTSS1, RANBP1, SOD1, LARP1B, ZNF318, NCOR1, SPTB, FXYD1, UBA1, PSMD4, STX12, CARHSP1, KLC3, SUPT6H
Column: Table1.xlsx-Suppl_Table4-Unnamed_2

Paper: PMC11170284
